Paper: PMC7773185
Gene lists read by software from the paper's tables and supplementary files (Rummagene). Names were converted to human gene symbols, whatever the organism studied; row order is not kept.

Column: pbio.3000986.s001.xlsx-Fig_4C-Gene_name
Caption: *** p ≤ 0.001. The underlying data for this figure can be found in **S1 Data**  Excel spreadsheet containing the numerical data used for the main and Supporting information figures.(XLSX)  Click here for additional data file
Genes (25): ATP2A2, ATP2B1, ATP2B4, ATP2C1, BSPRY, CRACR2A, ITPR1, ITPR2, ITPR3, LETM1, MCOLN2, MCU, MCUB, MCUR1, MICU1, PANX1, RYR2, SARAF, SELENOK, STIM1, STIM2, TMCO1, TPCN1, TRPC1, TRPV2

Column: pbio.3000986.s001.xlsx-Fig_4E-Gene_name
Genes (305): AASDHPPT, ABCB7, ABLIM1, ACAA2, ACADS, ACADSB, ACADVL, ACAT1, ACOT7, ACSL1, ADCY6, ADK, AGL, AIFM1, AKT2, ALDH4A1, ALDH5A1, ALDH6A1, ALG12, ANO10, APOO, APOOL, AQR, ARL3, ASF1A, ATG2A, ATL2, ATP2A2, AUH, BCAM, BCKDHB, BCL2L13, BSG, C1GALT1, CAMKMT, CANX, CARM1, CARS2, CAV1, CCDC12, CCDC141, CCDC47, CCDC97, CCNH, CDC37L1, CENPV, CEP85, CHAC2, CHCHD3, CLASP2, CLCN3, CLPP, CLPX, CLYBL, CMSS1, CNOT4, COBLL1, COG6, COQ9, COX15, COX7A2, COX7C, CRAT, CRKL, CUL3, CUTC, CYCS, D2HGDH, DAG1, DBT, DCUN1D5, DDX3X, DECR1, DENND4C, DGUOK, DHRS11, DLAT, DLD, DNAJA3, DNAJC15, DNM1L, DNPH1, DUT, EARS2, EBNA1BP2, ECHS1, ECI2, EHHADH, EIF1, EIF3L, EIF4A2, EIF4G2, ELAVL1, ENGASE, ENTPD5, EPHA4, ERC1, ETFA, ETFB, ETFDH, EXD2, EXOSC5, FAH, FARP2, FASTKD1, FBXO3, FDFT1, FGD4, FITM2, FKBP4, FRMD5, FYCO1, GAB1, GALM, GATA6, GCDH, GOT1, GOT2, GPCPD1, GPD1L, GPT2, GSTK1, GTF2I, GTF3C1, GTPBP10, GYS1, HADHB, HCCS, HDLBP, HERPUD1, HEXIM1, HIBADH, HINT3, HOMER1, HSD17B10, HSDL2, HSPA9, IDH1, IDH2, IDH3A, IFT81, IKZF5, IRF2BP2, IRS1, ISOC1, ITPR2, IVD, JAK1, KCMF1, KDM6A, KIF1B, KLHDC3, KLHL7, KRI1, L2HGDH, LAMA5, LMO7, LPCAT3, LPIN1, MAOB, MAPK14, MAPKAPK3, MAT2B, MBLAC2, MBNL2, MCCC2, MCEE, MED13L, MEMO1, MFN1, MGRN1, MGST3, MIF4GD, MIMS1, MLYCD, MMGT1, MPC2, MRPL23, MRPL39, MRPL42, MRPL48, MRPL50, MRPS24, MRPS28, MRPS30, MRPS31, MSL3, MTFR1, MYBL2, NADK2, NAMPT, NCEH1, NDUFA12, NDUFA3, NDUFA5, NDUFA7, NDUFB5, NDUFS1, NDUFS4, NDUFS5, NDUFS6, NDUFS8, NDUFV1, NNT, NPC1, NSUN4, NUDT12, NUDT4, OAT, OPLAH, OXA1L, PARP1, PCCA, PCCB, PCNT, PCTP, PDHA1, PHF20L1, PHKA1, PHYH, PICK1, PIK3R1, PITRM1, POGZ, POU2F1, PPCDC, PPIL1, PPP1R3D, PPP5C, PRDX3, PREPL, PTGR2, PXMP2, RALGAPA1, RBBP6, RBM27, RDH14, RETSAT, REXO1, RHOBTB3, RIC8B, RMND5A, RNF114, RNF128, RPRD1A, RPS6KA5, RSRC2, RTF1, RTN4IP1, RYR2, SDHA, SDHC, SERINC1, SIAE, SLC22A5, SLC25A12, SLC25A25, SLC38A10, SLC6A6, SNAP23, SNRPB, SNRPD3, SPRYD7, STK39, SUCLA2, SUCLG1, SUCLG2, SVIP, TAB2, TACC2, TBC1D24, TBC1D4, TMED1, TMEM161A, TMEM201, TMEM65, TMEM70, TNFAIP8, TOLLIP, TRAPPC2L, TRIM68, TRMT5, TSC2, TSC22D1, TTC17, TTC19, TTN, TUFM, TXN2, TXNRD2, UBE2B, UBR2, UBTD1, UHRF2, ULK1, UQCRQ, UXT, VPS41, VRK3, VWA8, WDR33, WNK2, ZFAND3, ZFP36, ZYG11B

Column: pbio.3000986.s001.xlsx-Fig_4F-Gene_name
Genes (5): ATP2A2, CANX, ITPR2, SLC25A12, TTN

Column: pbio.3000986.s001.xlsx-S6_Fig-Gene_name
Genes (107): ACSL5, APOBEC3G, APOL2, B2M, C1R, C4BPB, C5orf15, CADPS2, CALCOCO2, CASP4, CASP7, CD274, CD40, CD47, CD74, CEACAM1, CMPK2, CSF1, CTSS, DDX60L, DHX58, DTX3L, ERAP1, FAM25G, GBP1, GBP3, GSDMD, HELZ2, HERC6, HEXD, HFE, HLA-DRA, HLA-E, HPCAL4, ICAM1, IFI30, IFI35, IFIH1, IFIT1, IFIT3, IFIT5, IFITM3, IL32, IRF1, ISG15, ISG20, KLF4, KRT6A, LAP3, LOXL4, LTBP3, MB, MUC1, MUC13, MVP, MX1, NCK2, NMI, NUB1, OAS3, OGFR, OPTN, OR7A17, PANX1, PARP10, PARP9, PDCD4, PLSCR1, PSMB10, PSMB8, PSMB9, PSME1, PSME2, RAB19, RBCK1, RHOBTB3, RIGI, RNF213, SAMD9, SAMHD1, SDC1, SLC25A22, SORL1, SP100, SP110, SP140L, STAT1, STAT2, STAT3, TAP1, TAP2, TAPBP, TLR3, TRAFD1, TRIM15, TRIM21, TRIM38, TRIM56, TYMP, UBA7, UBE2L6, VAMP5, VSNL1, WARS1, WDR25, WHAMM, ZNFX1
